Paper: PMC8841119
Source: Rummagene, which extracts columns of genes from supplementary tables. Genes are given as human symbols even where the study used another organism, and not in the table's order.

Column: 12929_2022_Article_793.nxml--Target_protein
Caption: of proteins involved in signaling pathways to ensure a proper immune/anti-viral response [57, 79, **1**]  Ubiquitinases (E3 ligases) and deubiquitinases (proteases) that regulate intracellular signalingRIG-IRNF135TRIM4MEX3CUSP4RNF122RNF125CBL (c-Cbl)TRIM40CYLDUSP21MAVSTRIM21SMURF1/2ITCHRNF5MARCH5TRIM25MARCH8TRIM29YOD1 (OTUD2)TRAF3HECTD3RNF216 (Triad3A)OTUB1/2ZC3H12A (MCPIP1)TRAF6RNF166TNFAIP3 (A20)TRIM38TBK1RNF41 (Nrdp1)RNF128DTX4TRAIP (TRIP)TRIM27NEMOTRIM23LUBACTRAF7TAK1TBK1-IKK complexIRF3RBCK1 (RNF54)UBE3C (RAUL)IRF7NF-κBPDLIM1COMMD1/Cul2STAT1OTULIN
Genes (35): IKBKG, MARCHF8, TRIM23, RNF5, TRIM40, TRAF6, IRF3, RNF128, RNF135, RNF122, OTULIN, USP21, RIGI, RNF166, TRIM25, PDLIM1, DTX4, TRIM4, MEX3C, MAVS, RNF125, TRIM38, CYLD, USP4, STAT1, ITCH, MARCHF5, TRIM27, TRIM21, TRAF3, IRF7, TRIM29, HECTD3, TBK1, TRAF7
